Paper: PMC6397533
Source: Rummagene, which extracts columns of genes from supplementary tables. Genes are given as human symbols even where the study used another organism, and not in the table's order.

Column: pnas.201813006.nxml--Gene
Caption: We further confirmed the expression changes of the aforementioned genes in EZH2-overexpressing normal fibroblasts (**Table 2**)  The expression of genes after EZH2 overexpression in normal fibroblastsEZH2COL1A1ACTA2TGFBFRA2PPARGFLI1DNMT1DNMT3AMECP2IL7LRRC16ASELPLG
Genes (13): ACTA2, CARMIL1, COL1A1, DNMT1, DNMT3A, EZH2, FLI1, FOSL2, IL7, MECP2, PPARG, SELPLG, TGFB1
